Paper: PMC13720674
Gene lists read by software from the paper's tables and supplementary files (Rummagene). Names were converted to human gene symbols, whatever the organism studied; row order is not kept.

Column: Table1.xlsx-Table_S1-Unnamed_1
Genes (804): RHOU, TGIF1, PRRT3, HEY1, GPR173, SEC24D, ZFP36L1, CLDN2, ZFP41, NUTM2D, UCN2, INSIG1, CCRL2, CRABP2, LOXL4, VCPKMT, SPINT1, FCHO1, ZNF587B, ZNF844, GADD45B, ARL10, BRI3BP, MMP15, FICD, ZNF112, IL6, LCMT2, MCEE, MAPT, FOSL2, MID1, TRPM7, MCM8, DNAH14, TMEM167B, TJP3, KCTD5, PCGF1, ATP6V0A4, ZNF66, CDKN1C, ZSCAN32, CH25H, FAM111B, CRACDL, DNAJC25, BCL3, CREB3L2, EXO5, DOLK, MCL1, ZNF37A, MED8, PGBD4, HVCN1, PSMA2, TNFAIP3, ACCS, ZNF786, ALG10B, ARMH4, CACNG7, RAB36, ARHGAP31, PPFIA4, ZSWIM3, IL24, AUH, TMPPE, SHISAL1, TMEM209, RIOX1, DEXI, ROBO4, FANCL, ZNF613, EFNA1, NTNG2, ARSK, UBXN8, ZNF860, ZNF33B, NPR2, ABCA10, BRCA1, SLC16A13, DUSP1, C1orf216, EPHB3, SEPHS2, SEC24A, FHIP1A, GPC2, OTUD1, EIF5A2, GINS3, SLC4A7, TADA2A, LYSMD4, PPM1J, ZNF552, RNF34, RPL36A, AOC2, ERVK3-1, SLC38A7, CAMSAP3, SLC35E3, KDM4D, STAT6, ZNF550, ZBTB43, TNK1, C2orf68, FPR1, LOC102724428, GEM, ATP6V1C2, ELL2, HDX, C21orf58, SNAI1, NOCT, CFAP44, ZNF143, ZNF658, TM4SF1, TIRAP, JARID2, BMP6, PRMT2, DNAAF10, PRMT6, NMI, KLHL28, C2CD2L, NR4A2, ARL4C, SKA3, PJA2, ARID3B, DDX28, ZBTB5, STON1, PABIR1, MATR3, ARFGAP1, ADM, S100Z, VPS33A, MRTFB, SLC1A4, CACNB4, NKX6-1, OSBP, HBP1, PAWR, HIF1A, NEURL1B, RBL1, GPR17, TRAK2, ZC3H10, TPPP, SAMD10, C9orf152, TRMT13, FEM1C, SOCS2, PRKAB2, FBXO36, NLRP2, SLC29A3, CSF2, IL17RA, FKRP, PIGM, VIPR1, CDHR5, FBXO4, EEF2K, HSP90B1, PRLR, NHLRC1, TSSK6, IL1RAPL1, UMPS, ZCCHC8, BCL6, CDR2, ARRDC4, ZNF416, CXCL8, MT-ND2, TRIB1, DBP, SLC35A2, PAFAH2, ZNF362, RAB6B, CLK1, DTD2, ING1, CXCL11, MANF, CCDC9B, HOXA13, NBPF12, LOC112694756, SIRT1, SMOX, CITED2, MAP10, COL1A1, MAPRE3, ID4, ARHGAP20, SERP1, GTF2H2C, YPEL2, RMDN2, TLE3, URB2, FAIM, ZNF181, PRDM1, IFNAR1, RGS16, B3GALT9, TGFBR3, ZBTB45, DNER, ZC3HAV1L, P2RY2, UQCC3, TMEM39A, FRAT1, ZNF585B, PLK2, ZNF345, EGR1, CRY2, CEP295, FUS, LIMA1, ZBTB46, POLR3B, SLC6A9, ARL5B, RSRC2, TXK, MALL, SPRY2, ZNF132, RNF169, GOLGA8A, ENTPD1, ZNF302, KLF2, NRP2, RUNX2, SPMIP4, ICAM5, ZNF594, C1QTNF2, DKK1, HDAC9, CCDC171, ABTB2, TNFSF9, MPP4, ZNF268, ZNF460, KCNAB3, CRPPA, RGS4, LCA5, USP40, PKIB, BET1, YOD1, ZNF43, SMAD7, H2BC21, AREG, ITPRIP, ATRIP, MAP2, ST3GAL5, CRISPLD2, C1QTNF12, CNNM2, HNRNPM, GPER1, ZNF200, ADAMTS1, HID1, METTL1, TRIM56, THRA, NRROS, CSNK1E, RYR3, HSPA12A, SNN, NFIL3, ZNF780A, PPM1H, DUSP5, ERRFI1, POFUT2, HOXB3, KLF6, POFUT4, ZNF599, ZSCAN31, PDE7B, SH3TC2, JMJD6, JRK, FSAF1, ZNF141, MCIDAS, THEM4, RIGI, FDXACB1, CCN1, RORB, LBHD1, IFT70B, ARMCX4, TESK2, ZNF470, RAB9B, F2RL3, FUT4, NWD1, PLEKHG5, CXorf38, DHFR2, LINS1, PIGW, DNAJB5, DOK3, KDM6A, ZNF69, IFITM10, DRC9, PARP8, NR4A3, SLC38A9, MYLIP, DGCR8, PLCD1, ZNF189, BRCC3, LCORL, TRMT2B, MBLAC2, SETMAR, PKD2, PEX11B, KDR, FOSB, SIK1, CLSPN, TMCC2, RIPK1, DYRK2, ZNF737, SERPINB2, EMILIN1, HERPUD1, CSRP2, RUMY2, EREG, SINHCAF, DIS3L, CXADR, MARK4, PANX2, RAB39A, CLK4, FAM217B, ZNF429, SERPINE1, ZSCAN16, HAPLN3, CREBRF, ZNF169, SETD7, COG8, H2AC14, ZNF396, YAE1, HSPA1B, ZC3H4, SENP8, C3orf62, SCYL3, LOC128125822, INHBA, TLE1, ZNF107, KRCC1, FAM228B, TNS2, IRS2, CD55, CYB561D1, KCNK1, TXNIP, RNF170, HES7, HYCC2, CD24, PRICKLE2, KLHL15, JMY, CD274, RNF39, RBM15, ATF3, ZNF747, MEX3B, PLXNA4, DEDD2, XRCC2, DYRK1B, PPP1R3B, ZNF418, MCM10, CCDC97, AVPI1, ZNF311, TLCD3A, PIM1, PRPF38B, ZNF549, GLUD2, RTN2, ANXA8, CXCL16, KBTBD11, TMEM62, PRDM10, MIDN, ZNF804A, WNT7B, CARD6, LIF, ZNF718, BIRC3, SRSF1, CYFIP2, ZNF79, POLR3H, NYAP2, GRB7, PRKCH, ESCO2, KREMEN1, SDCBP2, ENTPD7, ZNF517, SLC19A2, ZNF425, HERC6, WDR76, LOC124906869, SLC30A6, CXCL1, CDKN2D, NR3C1, GOLGA2, F8A1, BIVM, ACTRT3, KLHL23, TBC1D10A, CCNE2, ZSCAN20, ANG, JAG2, PTHLH, SNCAIP, CRADD, MAFK, TNS4, DACT3, ZBTB11, CCDC148, POLR3C, LYSMD3, UBL3, PER1, SMCO4, CCDC190, QRFP, CENPE, ARMC12, ENPP5, ZBTB25, ABCG1, CLSTN3, PDE4DIP, TSC22D2, ACBD3, HES1, ABHD15, SLC29A4, ARHGAP19, LRRC69, COX6B2, FREM2, SLC2A3, E2F2, UGCG, FXN, ZBTB10, ZNF32, TAF11L11, UTP14A, TBC1D8B, SLC37A2, BLOC1S3, DRC8, ANGEL2, USP27X, NUAK2, KCNC3, ABCB10, NOTCH2NLB, RIBC2, TVP23B, S1PR2, SPTY2D1, DDX47, MYH3, SLC25A27, ZNF571, BMP8B, STC1, GABPB2, PDIA5, ZNF184, PHOSPHO2, MMACHC, ADAT1, CFAP58, MACROH2A2, CCL28, WIPI1, TRAPPC9, PPP1R3E, LOC124905564, RAB3A, IQCC, EIF4A1, SEMA3F, GPC5, MACO1, SERPINB8, DNAJC28, MARVELD1, AMN, TIGD6, MSMO1, TOE1, ZBED8, CHAC1, SLC35C1, CCDC8, PATJ, ZNF544, BACH1, SLFN12L, RCBTB2, KRTAP2-3, CRELD1, IFT70A, PDK4, KIF24, LRRC8D, PYM1, CCNL1, LATS2, CDKN1A, CCND2, GPRC5B, DDIT3, RGS2, C11orf86, IFIT3, GADD45A, POGLUT1, IER3, ZNF665, SYT2, MAGEH1, BHLHE40, EPHX4, STXBP2, MOCS3, C8orf48, RAB11FIP1, NHSL1, ZNF100, EEF2KMT, SLC30A1, CEP19, ADA, FAM78A, HOXC8, ZNF124, SNAPC1, MEF2D, ZNF117, FOXO6, MKX, ZFP69, CCR1, ZNF697, TIPARP, KLF9, NDUFV2, IMMP1L, DLC1, PIH1D2, PITX2, NDEL1, SLFN5, TSPAN13, ADGRB2, DZIP1L, NIPAL2, EIF5, TRMT10B, PRR36, MANSC1, DUSP10, ZFP36, PHTF1, RIMKLA, S1PR5, NOTCH3, BTC, ADAMTS12, METAP1D, TSPAN10, NCOA5, TRPV1, GFPT1, RCAN2, ATP8B1, JAGN1, GRAMD1A, H1-10, ZWINT, ANKMY1, FBXW10B, MCM3, PRDM11, ZNF708, GINS2, AIF1L, CYREN, ZNF772, NR4A1, ADGRF4, NR1D1, GOLGA5, ZNF546, ABHD17C, PPP1R18, HAUS3, SAT1, FERRY3, CCN2, LDAF1, ZC2HC1C, FOXRED2, MAU2, TC2N, EMC3, FOXD4, DNAJB9, KLHL24, DHH, TCHP, JMJD4, TAF1D, SLCO4A1, CLDN1, NCDN, KCNMB3, RUMY4, DMBT1, MKKS, CASZ1, FERMT1, LIPE, C1GALT1C1L, SFPQ, LEPR, TOGARAM2, ZNF333, INTS5, NDP, RND3, CDKN1B, GPR37, OSER1, MYNN, RUMY3, POP1, MYC, ZNF605, TBC1D3L, ZNF324, THAP8, PRR19, PARM1, PLCXD2, DTX2, SIM2, PAX8, C6orf47, MYO16, RBM4B, PRKACB, LRRC51, ZNF367, RASD1, ZNF75A, SDR42E1, FAM124A, PLD6, CDS1, ZNF638, SLAMF7, RSKR, NUP42, ZNF347, SMIM10L1, GPRC5A, ZNF575, RASSF5, XYLB, AMN1, SAMD9L, LRIF1, DUSP8, PFKFB4, VWA5B2, LY6G5C, UCP3, CCDC71, XBP1, INKA2, GOLT1B, GUCA1B, ZNF267, TCAF2, MXD1, HSPA5, KDELR3, ZNF696, BTG1, GSDMB, MT-CO3, GEN1, DLG4, MANEAL, VAPB, FBXO32, FSIP2, SLC43A3, CREB5, ADGRD1, THBS1, PTK2B, RUMY1, BDNF, ZNF780B, ZNF256, PRRC1, RNF32, STK17B, FTH1, GAD1, IFIT2, NTSR1, FOS, NBPF1, CCDC9, NOL4L, TP73, RAD51D, IL6R, PSPH, ZCCHC2, CTDSP1

Column: Table1.xlsx-Table_S4-Table_S4_Newly_detectable_proteins_2_3_Asha_samples_undetectable_in_controls_identified_by_global_LC-MS_MS_in_MDA-MB-231_cells_at_48h_Asha_vs_Control
Genes (16): SLC35E2B, ERCC6L2, TCF19, PHTF2, KMT5C, DHRS3, TMEM184A, CEP295, AIRIM, ZBTB41, CRY2, NUPR1, ASNSD1, SATB1, TIPIN, TFDP3
